Source: Rummagene, which extracts columns of genes from supplementary tables. Genes are given as human symbols even where the study used another organism, and not in the table's order.

Genes (45): APRT CRP IL1B SLC22A7 SLC17A3 HPRT1 P2RX7 LDHD INS SLC22A8 S100A9 IL18 XDH ALPK1 SLC2A9 SLC22A11 ADSL TNF TLR4 CYP2C8 PYCARD PDZK1 PNP SLC22A12 IL1R1 SLC17A1 CYP2E1 IL1RAPL2 PRPS1 PKD2 SLC22A6 CARMIL1 MEFV HLA-B ALDH2 DARS2 CXCL8 PTGS2 ABCG2 IL6 SLC16A9 UMOD SLC22A13 NLRP3 ALB
Column: pharmaceuticals-18-00029.nxml-Table_1-Symbol

Paper: PMC11768929
